Source: Rummagene, which extracts columns of genes from supplementary tables. Genes are given as human symbols even where the study used another organism, and not in the table's order.

Genes (141): AARS1 ABHD16A ACTL9 ADCY5 AFG2B ALDH1A2 ANKRD17 ANO1 ANXA11 AP1G1 ARSK ATG7 ATP11A ATP1A2 ATP1A3 ATP6V0A1 BCAS3 C14orf39 C2orf69 CACNA1I CADM3 CATIP CDC40 CDH11 CDH2 CELF2 CEP104 CFAP47 CHD5 CLCN3 CLDN11 CLPB CLRN2 COPB1 COPB2 COX16 DCT DDB1 DIO1 DNAH10 DNAJC30 DPYSL5 EDEM3 EIF2AK2 EIF5A ELF4 EN1 ERBB2 ERBB3 EXOSC1 FAR1 FBP2 FBXO43 FGF13 GCNA GEMIN5 GFRA1 GIMAP5 HDAC4 HID1 HS3ST6 IFT74 IKZF3 IL37 IL6ST IPO8 JAG2 KCNJ16 KPNA3 LCP2 LIG3 LMBRD2 LMNB2 LTBP1 LYSET MAPKAPK5 MARS1 MAST3 MED12 MED27 NAA20 NCDN NDUFB7 NOS1AP NSRP1 OGDH OTUD5 PCDHGC4 PI4KA PIGF PIGG PIK3CA PLXNA1 PNLDC1 POLR3B POLRMT POU4F1 PPIL1 PRDM13 PRDX3 PRKAR1B PRORP RIPOR2 RNF2 RNF220 RRAGD RYR2 SASH3 SATB1 SCUBE3 SEMA7A SF3B2 SLC7A6OS SMPX SPEN SPI1 SPRED2 SPTBN1 SRCAP STT3A SYK TERB2 THSD4 TLCD3B TLR8 TMEM218 TMEM222 TMEM43 TMEM53 TNPO2 TP73 UBE4A UBR7 UFSP2 VPS11 VPS50 VWA1 WLS ZFYVE19 ZNF699 ZNFX1
Column: media-1.xlsx-2021_gene_discoveries-ensembl_id; media-1.xlsx-2021_gene_discoveries-gene_symbol_first

Paper: PMC10871197
